Paper: PMC10244410 (part 3 of 5)
Gene lists read by software from the paper's tables and supplementary files (Rummagene). Names were converted to human gene symbols, whatever the organism studied; row order is not kept.

Column: 41467_2023_39054_MOESM5_ESM.xlsx-PIE-LIN28B-GeneSymbol
Caption: scalability of PIE-Seq and gain more insights into RBP functions, we applied PIE-Seq to **2**  Supplementary Data 2
Genes (1993): POLR1B, CNN3, ADARB1, APH1A, UBA1, EBP, TARDBP, MTHFD1, BLOC1S4, PGM2, CORO1C, YWHAH, FHL1, PTPN11, SF3B4, RPL23, TMSB4X, WBP2, HSPA5, CAMK1, SKA2, ZCCHC17, PSME3, TMEM50A, ANAPC5, GNAS, RPS23, GOLGA4, PRDX3, CCDC90B, GPAT4, GMCL1, RTN4, ORMDL3, CCNI, CCDC97, EMC1, RFC3, NBEAL1, SEC61G, STARD7, GUSB, MRPL19, MED10, PDAP1, EIF4B, BTAF1, DYNLL2, XPOT, NUP155, XRCC5, SOD2, CHUK, RPL17, TXN2, SDHA, RIMOC1, REEP5, CFDP1, CHCHD7, PCBD1, RALA, CTR9, TTC38, HOXB6, HMGN3, PPIA, JOSD1, CDC23, NID1, CD63, FANCI, IK, SETD7, DDB1, COA4, EXOC3, EIF2S2, GLB1, BLOC1S2, ATP1A1, CD47, CYB5D1, UROD, MAPKAP1, DMAC1, UBE2Q1, TMEM183A, TMED10, ATG3, GDI2, SON, GTF3C6, C8orf33, PGAM1, BIRC5, G3BP2, OSBPL9, DDX50, DIS3, BFAR, GSTM3, ERH, NUDT16L1, EIF4G2, CCT8, TMEM184B, EXOSC5, PPIE, MLEC, PLEKHB2, SRSF1, PBRM1, AKIRIN1, SYF2, SEC23IP, RAB11A, METTL9, NUP205, DSP, PITRM1, PHAX, C1QBP, FEN1, AUP1, PTTG1IP, ERCC3, LIN28B, EXOSC9, ZNF33A, PSMB4, PITHD1, SPARC, KCMF1, SLC25A17, NDUFA12, RMND5B, MICALL1, HINT1, B4GALT4, VDAC2, COPS4, NCK2, DENR, ANP32B, ENOPH1, CAPRIN1, NDRG3, CLNS1A, ERP44, TMEM167A, KPNA2, MRPL10, NSRP1, CBX1, CLTA, MSH6, MTOR, MAPRE1, VCP, GPBP1, DCTN2, USP1, KAT14, MZT1, RABGGTB, TSR1, PSME3IP1, EPB41, CAPZA1, CDK2, MDM2, DCLRE1B, TIMCC, POLR2K, LARP7, NUDT21, KTN1, SRSF3, SCO1, SRPK1, MNAT1, PNPT1, AP3S1, DNTTIP2, DAP, PLA2G12A, MRPL12, MFGE8, ATP6V0C, SF3B1, RACGAP1, TSLIG3A, BASP1, SEC24C, USO1, MFAP1, SNRPD1, ZNF207, SMARCE1, FDFT1, ZC3HAV1, SCAF8, DNAJC9, HSPA14, CENPV, MPDU1, VTI1A, TFAM, RAB14, RPL27A, XPNPEP1, ANAPC15, ANAPC13, DRAP1, HSD17B12, TUBA1B, RNF10, AGPAT5, BTBD1, MRPS28, ACAA2, RPL15, LYRM1, TUBB, RPS24, EFCAB14, RNASEH2A, PALLD, NAXD, DFFA, RPL41, MRFAP1L1, ELP3, MORF4L1, AP2B1, ZPR1, VTI1B, TBCB, SAT1, DCTN4, COX6C, BRCC3, TRMT112, ELOVL5, PSME4, HSP90AA1, LMAN1, RPL18A, GOLM1, EI24, PEX19, CTNNB1, TDG, EIF2D, CS, PIN4, PSMC2, BLM, WDR45, BTN2A2, KDM5C, HSPA9, ZNF317, FARSB, VTA1, CDC27, GLUL, PEX26, BOLA3, FNBP1L, SIRAL2, USP34, BAG4, SIGMAR1, SEC11C, EIF1AX, ING5, EIF2AK1, EIF3E, SRSF4, COPS3, PDIA6, ZDHHC18, NRSN2, ATAT1, ZC3H7A, SLC35B1, MRPL16, ARCN1, STT3A, ARMC9, ITGAE, COX11, RPS29, PSAP, SLC25A3, TERF2IP, RPS3, PHF3, TRIM44, SYNCRIP, THOC1, GOLGA2, POLE2, FNTA, GNS, CAND1, TSG101, SSR2, PPT1, SNX2, ALDH7A1, RNF14, TOMM22, TCEAL4, PKP4, MORN2, CDKN3, NUDT15, HNRNPR, LAMTOR1, TMBIM6, KLHL8, DROSHA, MTDH, ZC3H15, TM9SF3, GLRX5, SC5D, PFKL, SARAF, TAGLN2, BANF1, EZR, BCCIP, PDE6D, SLC30A9, MCL1, DENND5A, ATXN7L3B, NDFIP2, SMARCC1, HNRNPH3, NAA50, CAMKK2, TMEM203, SAR1A, SRP14, MRTO4, WDR83OS, CHAF1A, RFC5, RPL23A, EMC4, ELOVL4, DEGS1, CCNK, DPM1, GDE1, OGFRL1, XRCC6, POLR3C, TMEM14A, H2AZ2, RBM38, ATP6AP1, TOMM6, JPT2, C17orf58, CANX, WASHC2C, HEXB, UBE3C, ARF1, PPP4R2, EPN1, SYNGR2, MRPL15, FBXW11, HNRNPH1, NEMP1, FBXO7, CUL1, NCBP2, FKBP4, RARS2, DDX1, RMND5A, YWHAE, LSM14A, STK24, WDR77, FUNDC1, HNRNPA0, ELP1, NOL7, RANBP9, SMIM7, RBMX, TMEM242, SEMA6A, PABPC1, SAFB, CTSB, NDUFS1, CWC27, DCTPP1, MAD2L1, LAMTOR5, RPS9, HMGB2, RBM34, RFC2, CPSF3, EEF2, RPSA, KARS1, KDM5A, RPS17, FCF1, MACROH2A1, LAMTOR2, ALYREF, IDH2, ABI2, GTF2E2, AP1S1, NPC2, FADS1, TARS1, BZW1, PNMA8A, RPS25, RPA1, MPV17, HNRNPK, PLEKHA7, TUFM, OPA1, DCTN5, CDCA7L, CSTF2, LARP6, CALM2, FYTTD1, ATF3, FAM32A, LYRM2, SUB1, MCFD2, CBR1, C11orf58, SENP2, OARD1, CCT2, DKC1, FIP1L1, SMC4, MBTPS1, ZCRB1, DDX42, CNOT11, ARLN, WASF2, PGD, CHCHD2, METTL17, NUCLEOLIN, ALDH9A1, PSMD1, USP47, PARP1, MRPL14, UBAC2, NDUFAB1, HDGFL3, ZFP62, USP16, EIF4A2, EIF1B, SLC39A6, ZSWIM7, RPS6, IARS1, EXOSC2, URI1, TKT, H1-10, QDPR, DHCR24, MCMBP, SMC2, PEA15, HTATSF1, ELP6, MRPL3, GNA13, NIPSNAP1, PRPF3, HIPK1, GLRX, SNX18, PPP1R14B, SOD1, PSMB6, CTPS1, OAZ1, TBC1D14, ATP6V0E2, NUTF2, FDX1, COX7A2, MCU, MGAT2, SUMO3, SLC4A1AP, SHC1, HIP1, CCT7, GRHPR, SMAD5, ARL2BP, JPT1, CUTC, SRP72, UQCC1, MTHFD1L, TAP1, EIF4H, PSMD3, NDUFV2, EIF3A, MPI, REXO2, RAN, UNC119B, PTBP1, DARS1, DDX5, TSPYL2, FTH1, PARK7, DDX47, TMPO, PPP2CB, TPST2, RNF141, KAT6A, TSLIG2, PHB1, SEM1, LAPTM4B, NAXE, COA1, FBXO28, RAB13, MTHFD2, MRM2, UBAP2L, TENT4A, SLC75A1, NDUFAF6, SFXN4, NADK, RPS13, KDELR2, PFDN5, CFAP68, EMC3, TXNRD1, JAM3, CYP4V2, PRPF38A, SURF4, SFRP1, UBR7, ZFP36L1, AGTRAP, PYGL, CEP104, GPX4, SEPTIN7, TES, NMT1, IGFBPL1, CDC45, FAM241B, HNRNPU, NDUFA5, RER1, PTPRA, UFSP2, TIPIN, TMEM259, CCAR1, RPN2, AP3D1, ZNF746, ZNF146, SMS, ATAD1, APLP2, ITGB1, UFC1, EIF4G1, CLPTM1L, MARS1, ETFA, ATP5F1B, POP4, PDLIM3, NCKAP1, HEXA, ANP32A, COPS7B, CAPN2, CYB5B, YWHAG, ATP5F1C, LEPROTL1, RPL3, ESF1, MRPS18B, SMARCA4, CCNG1, CETN2, CNOT1, UBE2Z, FXR1, ACP1, CENPW, OSCP1, UPF2, NDC1, HARS1, RCN1, ID1, P4HB, RAVER1, CCT6A, SLC25A6, DBI, CPSF2, PDHB, CCT4, EIF3J, ATP5PB, MDH1, RPL21, CHTOP, MRPL50, ZNF267, EIF3L, PSMA5, OAZ2, RPS27A, SPC24, TP53, METTL23, PTPRU, RASSF1, EARS2, CHMP5, TSC22D3, RPP30, BSG, PDIA3, MTX2, GGPS1, TWF1, POLR3GL, KIF3B, CDK1, DDX17, SNX12, YAP1, CD99, MPRIP, ZNF638, LMNB1, FAM162A, MTCH2, PTGES3, SDHAF1, NBDY, TOR3A, COA5, RPL11, DERA, METTL14, METAP2, GLUD1, VPS26B, CD59, ATP2A2, GNPDA1, SHISA5, TIMELESS, FAM171A1, SCRIB, RPS8, VPS33A, SRCAP, CHMP2B, RFLNB, DNAJB6, RPIA, MBNL1, DSTN, RNF11, SERBP1, ATP5MC3, PRPS2, MARCKS, SMIM20, ZC3H14, RWDD1, ALCAM, TMA7, PLCG1, PMAIP1, NFYA, HADHB, CMTR1, RPS15A, ELP2, MOCS2, RSRC2, RRM1, CEP295, COPB2, RPL10A, BEX4, RAB7A, SSR1, ATP5MC2, SEPHS2, SHCBP1, ATF6, NACA, UROS, KDELR1, DHFR, RPL7, RACK1, DNAJB11, RPF2, SLC6A15, RAB1B, MRPS9, CHCHD3, DLD, SLK, UCHL5, PICK1, DCAF13, C5orf15, RARS1, ITGB1BP1, KLHL11, DNAJC11, POLR2D, PPP2R2A, CENPU, TSPAN33, USP9X, RPS2, UQCRFS1, CCNB1IP1, ZFAND1, LZIC, SFXN1, PSMD6, API5, DCAF7, COLGALT1, UBE2N, PODXL2, PARP6, ANXA5, BAIAP2L1, HAT1, TOMM5, CCDC124, WAC, SELENOF, MCAT, RCC2, SEC13, PEBP1, LATS2, XPO1, CNIH4, HMGN5, SEPTIN11, QKI, ARL16, EMC10, KHNYN, CEBPZ, MRPS35, RPL31, PPIH, MZT2B, NOC3L, CNBP, DNAJC10, PSMA1, MRPL9, RPS12, CASP3, BPHL, SMC3, HLA-E, LIN52, EID1, R3HCC1, TBCE, MAN1A2, RAD51AP1, DGCR2, SRP68, DYNLL1, OS9, ATPAF1, SLC35F2, DAZAP1, PFKM, UBA2, DHRS7B, GCN1, PDCD5, UBP1, HSPA6, CDC50A, HNRNPUL1, CASP7, SERINC3, ATXN10, EIF2S1, TRAPPC3, SMPD4, B2M, RHNO1, ZDHHC2, SLBP, POM121C, ODC1, PRKDC, DHX15, HDAC8, RPL35A, DDX46, GABARAPL1, NUP133, HSD17B10, ILRUN, UBTF, OLA1, GNL3, PAFAH1B1, AK6, CPSF6, UBA5, FBXW2, LSM4, YBX1, MAP2K1, DYNLRB1, MTFR1L, SSU72, MFN2, NDUFB2, UQCRH, ELMOD2, CTCF, IDI1, SSB, RC3H2, RBBP6, CIP2A, AMBRA1, PRPF40A, ATG12, SMC1A, TPGS2, CLSPN, RBBP4, RPS16, TMEM18, FKBP10, PRR13, PTPRS, FAF2, YIPF1, DLG5, PDCD2, IMMT, TIMMDC1, MMGT1, SSRP1, CISD2, MRPS33, CBX6, PHF10, SUPT6H, CCDC117, METTL2A, PPP2R5D, MKRN1, MRPL30, SHQ1, SEPHS1, PDXDC1, NFYC, KHSRP, TMEM123, HNRNPA1, PSMD13, ATP6V1B2, ABITRAM, DERL2, NUSAP1, RBM25, RCN2, NDFIP1, OCIAD1, CMAS, LYPLA1, NME4, RPS27, PSMA6, EFTUD2, CRLS1, ANKLE2, NUP93, DDX21, GUK1, ASNSD1, MKKS, ATPAF2, PGRMC1, RTF1, CXCL16, VIRMA, ARL6IP1, EIF5, RPS21, SUCO, ENY2, XPO7, EPHB2, PSMD9, HDLBP, TIMM17A, NOLC1, MRPL11, MDH2, NUP50, RAP1A, CDC6, NHERF1, DNAJB1, CFL1, BECN1, CKAP4, SAYSD1, NDUFA10, SAFB2, RBM17, WASF3, RRN3, TOMM7, C12orf75, RBM39, CLIC4, CHEK1, PMP22, CDK4, TSN, AIFM1, THAP11, AK2, PDHA1, ZDHHC16, COX17, RBFOX2, HLA-C, PLS3, UBE2J1, MAPKAPK5, PAICS, H2AZ1, CCT5, GNL2, NT5C3B, GARS1, RSAD1, P4HA2, LYSET, ATP5MJ, IREB2, GLOD4, ICMT, FBXO9, NARS1, ACTR2, UBA52, HMGB1, DYNC1LI1, SPG21, NUP85, CHD1L, SCOC, NSF, MTCH1, GPN1, FOXM1, SNRNP40, POFUT2, RBM27, PERP, DNM1L, IFTAP, CACYBP, ATP5F1A, RAC1, HMGN1, HAUS1, LARS1, ASB7, PPP2R1B, GOSR2, EIF3H, COPG1, CEP43, PUM1, AZIN1, B4GAT1, B4GALT3, TTC1, ATP6V1D, SMDT1, NFX1, UBN1, ADH5, WBP11, UBE2M, CCNA2, ERGIC2, NF2, TSPAN13, NGRN, ACADVL, PPIF, AGBL5, STARD3NL, GID4, AMZ2, RNF7, TMEM14C, MRPL20, RPRD1A, PTMA, HDGF, RSL24D1, ZDHHC6, RPS26, PITPNB, NDUFB6, IST1, CDC42, HIGD1A, RAD51C, SLC37A4, PTTG1, PBDC1, FAM120A, STMP1, ACTG1, HNRNPC, KCTD15, MARK3, MICU2, POLDIP2, NMD3, SCRN1, HEMK2, VMA21, IVNS1ABP, ZNF511, HDDC2, STRAP, GTF2H5, GNB1, CCAR2, MRPL37, CKB, PRPF31, NASP, ATP5IF1, MAP4, NDUFA1, SFI1, POLE4, VRK1, EIF3M, SEC11A, RPL26, SEC61B, TOMM20, NOTCH2, MTARC1, MPHOSPH6, PTOV1, TTC19, PDS5A, RNF130, NSA2, CALM1, THAP12, H3-3B, CD320, PPP1CC, IRGQ, HEBP2, PUF60, ALDH18A1, FUCA2, DESI2, PPP2R2D, ISOC1, PEX5, APMAP, ATP6V1C1, DESI1, WDR45B, NELFCD, CLINT1, ODR4, NT5C2, PTDSS1, GALNT2, MRPL42, EPRS1, ARL3, UBE2D2, DYNLT1, ICE1, SRSF9, DNAJA1, DOHH, LSM5, G3BP1, RNF187, PRDX4, PEX10, SYAP1, SS18, RPL4, BRCA1, UCHL1, VOPP1, TUBA1A, ACBD3, EZH2, CAP1, LTAP1, MRPL18, COQ5, DPYSL2, CSDE1, KCTD12, CAMLG, SLC35B4, ZFYVE27, TSR2, AZI2, NPM1, PPCDC, CDK6, PAFAH1B2, MATR3, PNRC2, LIG1, PDCD4, CNN2, ILF2, GNG5, KIFBP, HMGN2, TMED9, SPINT2, EIF2B3, STIP1, DOLPP1, NEK9, GTF2A2, MRPS5, MRPS31, ASCC1, BLTP2, STAG2, CWF19L1, OSGEP, NONO, DAZAP2, ESYT1, WDR1, BAZ1B, CLN6, MACF1, ACTR3, LARP1, TTL, IFT22, CHD3, TRIM8, TRIP12, DNAJC3, USP7, RPL37A, INTS13, FLOT1, MAPKAPK3, PSMB1, GOT2, E2F4, DEK, KIF2A, CPVL, GNPAT, ETF1, SMG5, HSF1, TMEM167B, UAP1, TAF7, TRIR, EIF5B, MRM3, UNK, SNX3, TMCO1, ARPC1A, MRPS7, JMJD6, TEX261, PSMC6, XPO6, BCLAF1, EEF1A1, PTRHD1, RALBP1, ORMDL1, RTF2, HNRNPA3, FUNDC2, FUBP3, SYPL1, CNOT7, NOP56, NXF1, UBE2K, TEAD4, UBE2I, GTF3C3, FAM20B, UQCRQ, PFDN4, TFG, PAGR1, NCOR1, CDV3, DNASE2, UBE2V2, ME2, PSMD12, DAG1, SDHB, SF3B3, NSMCE4A, IARS2, PJA1, HIGD2A, DDX3X, MRPL13, NUCB2, SNW1, CGGBP1, PSMG3, TAX1BP1, TYMS, CHP1, YME1L1, RPLP1, PRNP, TPR, RPL9, LRRC59, NUDCD3, HACD3, ARNT, TYK2, COPRS, CHMP7, EIF4EBP2, NOL11, ZFR, PDZD11, RPL22, TIMM44, ALDH2, REEP4, CSNK2A2, UBE2G2, ANXA2, RTCB, TUG1, DHRS13, CIRBP, NTAN1, TNPO1, FBXO45, MRPL27, SNAPIN, SUPT16H, NFKB1, RAB4A, SKP1, PPIL1, PCNP, RPL30, CHIC1, SEC63, RPLP0, PKNOX1, SRPRB, SPTLC1, RPSA2, RPA2, MRPL53, ZNG1A, ANAPC16, NPLOC4, ZMYM4, MXRA7, ZDHHC4, CDC5L, PPA1, CFAP36, MRS2, SPCS3, TSLIG1, COMMD8, MRPL45, TOP1MT, ZWINT, UFM1, VPS35, EIF3I, EEF1B2, ADAR, TOP2A, GLRX3, TFDP1, NENF, SNF8, PRKAR1A, MAK16, CLTB, SLU7, NUB1, MTREX, MCM2, ZZZ3, SRSF2, VAMP3, ATP5PF, RALY, HNRNPD, ARL6IP4, CSE1L, DNAAF5, NR2F2, YWHAQ, YY1, SPTBN1, WDR26, OBI1, NDUFS2, SMARCA5, SP1, PGAM5, AHCY, COX6A1, HSPH1, NDUFC1, PSMD11, UNC13B, HNRNPAB, EIF3D, CDC123, GADD45B, IFT57, BMS1, SLC25A5, SUCLG1, IFRD1, TMX1, UBE2E3, LDHB, FAM120AOS, WDR46, GSPT1, LMNB2, TRUB2, MSH2, COX7B, IRAK1, VBP1, CSRP2, CTBP2, PRELID1, EML3, DGUOK, PLRG1, STEEP1, WDR82, PSMD14, PSMA2, TSR3, NDUFS5, EXOC7, PRPS1, BRD7, TM7SF3, CERS6, LIPA, TIMM23, USP15, LGMN, ATP6V1G1, RPL8, TPM3, NAP1L1, TPD52L2, LSM8, CYSTM1, COX19, ZFAND2A, PAPOLA, DNAJB2, STX2, FEM1B, CLTC, ABCB10, MCM6, PA2G4, ZC3H7B, NUP107, RPN1, WDR6, AMOT, FAM199X, KCTD20, SLC50A1, LAMP1, POLR2B, PSMD2, NGLY1, UCK2, RPS4X, STK35, TMEM38B, HSP90AB1, ARPC3, CELF1, TOMM34, RNASEH1, NDUFA6, DIABLO, NOL10, YKT6, CCT3, STXBP3, ALDH3A2, GINS2, ARL1, ITPK1, POLR2C, CALU, SLC25A4, S100A10, NEU1, UBAC1, TSPAN6, RPF1, GPI, LETMD1, MFF, EXOSC6, HSBP1, CYCS, YDJC, TPI1, NSD1, FAM204A, CNOT2, KDM1A, SART3, LRPPRC, NAA20, HNRNPDL, PSMB2, YWHAB, RPL7L1, RDX, PRDX1, PRCP, P3H2, ATE1, BPNT2, STIM2, PPP2R5C, SET, SNRPC, RBM3, NCAPG, ACLY, IQGAP1, DRG1, VDAC1, GRPEL2, MDK, USP48, ASAH1, HECA, HOMER2, GPT2, HSPA4, SNX5, RNPEP, TCAF1, PRKAB2, EXTL3, PFN2, CHD4, VPS26A, LMAN2, POMP, FAIM, FAM168B, SELENOT, PPIB, SEPTIN2, RPS28, PAK4, UBE3A, PSAT1, CTNNA1, PPWD1, GALNT11, MRPS14, DOT1L, HSPD1, VMA12, PABPC4, RTN3, CRNKL1, UBR5, HAX1, NEK6, RPL27, ACTB, CD164, BTBD7, RNF138, NCBP2AS2, TFRC, MRPL51, GATC, TMED2, RNF8, TMEM126B, PCYT1A, IDH1, PTP4A1, RPS7, HNRNPA2B1, CREG1, DHX40, TPT1, ZMPSTE24, COPS2, PRRC2A, ABCE1, MAZ, SELENOI, GNAI3, PSME2, GHITM, MIEF1, UQCRB, LRRC47, ESYT2, RAB6A, SFPQ, CADM1, YIPF3, STAU1, BABAM1, CALCOCO2, ZMAT2, MAP3K7, TSPYL1, BLMH, NDUFB3, CALR, LITAF, COPS8, NGDN, MRPL48, EIF3K, CHD8, RAD23B, BRD9, ATP1B3, NEFM, DLG1, PRC1, GANAB, RNF167, NUDT9, SCP2, TCOF1, MMD, TCEA2, OGA, ARF3, ARIH2, DLAT, SAP18, COX7A2L, SERP1, STMN1, TXNDC12, KHDRBS1, CBX3, PSMA4, TAF13, DUSP12, DAPK1, NAA15, PDIA4, COX7C, UTP6, PSMG1, PPP6R3, IPO7, PCTP, EEF1AKMT1, UBQLN1, MCCC2, TAF1D, APP, CIAO2A, TIMP2, KAT7, CHKA, SNX1, HSD17B4, QPRT, SFT2D1, KANSL3, COL2A1, NIP7, STK25, CSNK1A1, RPS19BP1, FAM3C, SELENOS, CENPN, BICD2, GGA2, RFC1, TMEM14B, KIF5B, RPS20, CTSZ, PWP1, CPNE3, IDH3A, LSM2, ADD1, CHRAC1, POGLUT2, PSMC3IP, RPL13, UBE2D3, SCD, COA3, CIAPIN1, MED28, TMEM98, KPNB1, NRDC, BOD1, SRSF7, SRP9, ATP6V1A, POLR2E, DDX18, MRFAP1, TMEM230, ARPC2, ZDHHC3, THRAP3, TIAL1, ANKFY1, NDUFAF8, SLC16A1, MAGT1, EDC3, MAGED1, TAF15, PNN, PSMD10, CCNC, SNRPB, ECH1, MESD, EIF4A3, SNRPA1, WTAP, BRK1, CDC73, CSTB, LUC7L3, KRR1, COX14, ARL5B, AAGAB, TMSB15A, RAD23A, TTLL12, SPDL1, SLC39A1, SERINC1, RAB10, CSNK2A1, ARL6IP5, RIOK1, LZTR1, PPP2CA, LSM3, EIF4G3, RPL13A, WSB1, SEC61A1, SBDS, USP22, CNPY2, CKS1B, TRAPPC4, IGFBP2, TCERG1, PSEN2, F11R, BRD2, SMG7, SNX7, CLPX, ERP29, PPIG, ACOT7, HSPA8, NAE1, PPP6C, HBS1L, TTC13, GGCT, PHTF1, CNIH1, DDAH1, RRP1B, CDH2, NFYB, FKBP3, RADX, LDHA, MRPS23, SF3B6, ECI2, TXN, RNF145, MRPL36, EN2, PRXL2A, ACAT1, MCM3, XYLT2, MSN, TRIAP1, POLB, TSPAN3, GLO1, RBBP7, TMSB10, ANP32E, CCDC181, DNAJC21, TATDN1, UTP18, LTA4H, DAP3, RAD21, YWHAZ, RPL5, TIMM13, OAT, NSUN2, ADIPOR2, HLA-B, LBR, ABHD4, ABCB7, NSD2, THRA, OSTC, XTBD1, RBX1, SNRNP200, SNU13, SZRD1, PTP4A2, BAG1, PACSIN2, LAPTM4A, CD81, SUCLA2, ABRACL, COMMD9, SNRNP25, ACTR1A, SLC25A13, YARS1, PHB2, CALM3, IPO5, VAMP7, SNRPE, TLCD3A, TAF9B, TMEM106C, PRMT2, GSTZ1, SEH1L, NMT2, ATL2, CASC3, HDAC3, THYN1, MEA1, HMGCS1, HEY1, ADI1, PSMB5, CFL2, ADISSP, KXD1, VDAC3, NAP1L4, TCEA1, RHOA, KLHDC3, COX5A, KIF11, LANCL2, DNAJC7, PNPLA8, EXT2, SLC2A3, SERAC1, DERL1, CAPZB, TMA16, EXOSC1, RTRAF, RGS19, HEATR1, GTF2F2, TIMM22, INO80E, TAF11, ATF4, TCP1, DSN1, KAT8, ATP5MG, HDAC2, ILF3, TRIP13, RPL12, MAP4K4, MANF, MCM4, GTF3A, RTL8C, PPP4C, AMD1, CDC25A, MORF4L2, ACSS1, HNRNPM, TXNL4A, ARMC10, IGF2BP1, PPID, ACTR10, PRPF38B, BUB3, HSP90B1, DUSP3, BID, DHX9, RBBP8, ATP6V0E1, RPL24, RP9, AFDN, SMC6, SRSF10, PTPN1, PARL, PPP1R15A, MAPRE2, CISD1, DDOST, MAT2A, PARVA, CLGN, UBE4A, EBPL, FSTL1, ECHDC1, ASH2L, CFAP20, SF3A3, ARG2, PRDX6, SUPT4H1, UCHL3, CTSV, HLA-A, TM9SF2, TNFAIP1, PHF5A, ORC3, HNRNPL, TRA2B, SF1, YTHDC1, NCBP3, AP2M1, NKAPD1, GABARAPL2, C1orf216, PRPF8, RPS3A, PGK1, PIGS, PPP2R1A, ENSA, GALNT1, CERK, DIAPH1, XRN2, NUCKS1, KRAS, PYCR2, FKBP5, SDHD, PLP2, TIMM8B, WARS1, RBM8A, EXT1, SUMO1, MRPS16, TBCA, NUDT3

Column: 41467_2023_39054_MOESM5_ESM.xlsx-PIE-NOVA1-GeneSymbol
Caption: scalability of PIE-Seq and gain more insights into RBP functions, we applied PIE-Seq to **2**  Supplementary Data 2
Genes (1948): SRRT, GGA2, PRKD3, DHCR24, PANK2, RRN3, VPS26B, ZDHHC6, RSL24D1, FKBP10, CNOT6, B4GALT5, IREB2, GOLGA8A, YKT6, LDHA, PPP3R1, CYSTM1, STK40, DESI1, HSPA1A, FEM1B, HAUS1, FAF2, ZDHHC3, SH3GL1, NSD3, PUM2, TIMM23, PES1, MCU, ARPC1A, SPTBN1, CALML4, GDI2, SF3B3, PARP1, ADA, APP, PPP1R9B, LDHB, CDC42, TPM3, NUP214, POPDC3, STAM, YARS1, NID1, MORF4L1, E2F6, MTFR1L, RPL12, PDIA4, HLA-C, GALNT2, NRN1, CNBP, ATP5F1C, GNL3, RMDN3, B4GALT3, CLPTM1, TPM4, UBQLN2, ATG4A, EXT2, CSDE1, HS6ST2, SNN, CCDC97, UBQLN1, SFXN3, MRS2, GLUD1, DDX21, GGPS1, ATP6V1A, ENSA, AP3M2, EIF1, ZCCHC17, APLP2, SUMO1, NADK, EBPL, SPPL3, UBFD1, ELP1, NUP58, PEX19, NR2F6, PPIA, FOXC1, C1GALT1C1, CETN2, IQGAP1, TOMM70, IPO7, ZNF146, MRFAP1, SRSF10, CERK, COPS3, ZNF614, TP53, S100A11, MCM3, RBX1, SLC5A6, CDK12, SEPTIN6, TMEM14C, MORN2, SLC35B1, CPSF6, GOT1, PRRC2A, NECTIN2, BSG, NUTF2, GTF2H5, TCERG1, RAB5C, MRTFB, MAP2K1, DPYSL2, WDR41, ANAPC7, SMG8, SAP18, PDZD11, LAMP1, NUDT21, TAB2, TSPAN3, MRRF, GUSB, HMGN2, LMAN2L, RARS1, EFCAB14, ARF1, TMEM230, ABLIM1, ARL6IP5, VAMP7, SCOC, RTL8C, ATAD1, TAX1BP1, POU4F1, SAR1A, LRRC47, HMGB3, HADHA, POMP, ATP1B3, KLHL13, USP39, RPLP1, SURF4, UBE2N, C1QL1, WDR48, TOP2A, LIPA, PROSER1, STAU1, GPS1, NPLOC4, USP54, PPP2R5D, CLN6, ALG8, C5orf22, KRTCAP2, AP1M1, CCDC25, COX8A, DR1, SKA2, COX15, ST13, H2BC12, CWC27, COMMD6, DUSP7, PRKAA1, WDR77, MRPS6, STT3B, RPAIN, CACYBP, GIT1, TUBB4A, NAA15, EI24, API5, TM9SF4, OSTC, CALU, NRSN2, ZDHHC18, VEZF1, TMEM259, STARD3NL, CDC25A, RBFOX2, SAMD1, COX7B, WWP1, CLTA, PAICS, TWF1, AHCYL1, ACTN4, MAP4, SEC31A, GNG5, IFTAP, RPS3A, PPRC1, NDUFA12, CCND2, WDR26, SSU72, OXA1L, PCBP1, ZC3HAV1, UBE3A, ATP5MC3, SLC39A6, C12orf75, RAB34, AK2, SIN3A, TRIM35, ELK1, NPTX2, KDELR2, MEF2A, TPT1, NTAN1, ZFP36L2, C11orf68, TSPAN15, TTL, NUDT5, TIMMDC1, NDUFA8, NAXE, RBSN, ABCE1, ZDHHC16, KIF2A, TDG, DDX17, RPS23, TLCD3A, DDX18, SF3A1, UBE3C, SF3A3, PMP22, SQSTM1, EIF2S3, HTT, RFWD3, CRTAP, COPZ1, ADARB1, HSD17B4, RBBP4, ARL13B, SND1, PGK1, OLA1, ATP6V0E1, SNX3, GABARAPL2, PLOD1, CCT6A, TMX3, CTDNEP1, CERS5, STRADB, RMP64, EMD, IPO5, ZNF24, GALNT1, OCIAD1, STK38, ADD2, FBXL12, BAZ2A, RITA1, FADS2, LPCAT1, PRKAR1A, TIMM22, PTPRF, BEX3, ACSL4, NUDCD3, SNRPE, TUB, MSL1, CDC23, TMEM147, UBE2L3, RPS25, KLHL11, DPYSL3, ERAL1, ASAP1, SETD7, BNIP2, UNC119B, CNIH1, SLFN11, HAT1, EIF2S1, MAZ, ASCC3, ARCN1, CYB5B, RHOB, TOR1A, APMAP, EXOC2, MDH2, AIF1L, KDM3B, ADIPOR1, ISG20L2, SPCS1, PTS, GAPVD1, PPP2R1A, RSRC2, HSBP1, MCMBP, PCGF5, MGST1, FLOT2, NEO1, CADM1, GNS, ADAM9, CAPN2, SNRNP40, APTX, ATP2A2, DAZAP2, NAGA, CARM1, EIF3H, RNF139, ANKRD17, DYNLL1, VMP1, HSPA1L, CCDC6, RANBP1, NCOA4, TXNDC12, DDX6, RFC5, EIF4EBP2, ATXN2L, ACTB, GFM2, POGK, EIF1B, SLC25A20, TBKBP1, DYNLT1, INSIG1, ACTR1A, IGFBPL1, ATP5IF1, SUPT4H1, SUCLG1, RPS16, SH3PXD2A, DDA1, PHLPP2, NDRG3, MPV17, C19orf53, VDAC1, HNRNPF, PPT1, SHISA5, EIF2B2, ZNF317, GRPEL2, AGPAT3, MLEC, CKAP5, ZC3H15, TLK1, OAZ1, YBX1, TTC3, SARS1, PIP4K2C, ATP5MK, THAP4, GTPBP1, ADAR, ABCB10, PTGES3, TMSB4X, UBE2G2, CNOT7, VGLL4, WDR45B, HIF1A, RPRD1A, BTBD1, NEFL, SEC61B, ANKRD40, BOLA3, MRPS27, CCNDBP1, PSMA1, SFXN1, C14orf119, DSTN, ATP6AP2, SUMO3, PPA1, ATPAF1, M6PR, ABI2, RC3H2, MEA1, MRPL37, CASP7, EXOSC10, POLR2C, CCT4, TRIR, MFHAS1, SMARCC2, WASF2, TSC22D3, MATR3, TTYH3, COL4A2, CASP3, CSNK2A1, MCM10, SCAMP3, SLC38A2, IQSEC1, ZNF703, MCM2, HEBP1, SRRM2, ERCC2, MRPL36, CNOT1, COPA, DCAF7, ANLN, ANP32A, ZBTB34, PITPNA, GABARAPL1, MYO1D, PCMT1, NCKAP1, COX7C, GTPBP4, ZFR, PARP6, MAP1LC3B, TEX261, TMEM201, STMN3, CDIPT, EXT1, ID1, COQ4, CCT3, FBXO17, PRKAB1, LITAF, XRCC5, MRPL10, ZSWIM7, IGFBP4, RNF40, VTI1B, SETD3, TCEA1, CLTB, PRXL2A, GTF2A1, UBR7, LMAN1, HNRNPA1, AP3D1, PPME1, ATP6V1F, PCBD1, CHMP2B, TRAM2, EPB41L2, HMGN3, IMMT, PSMD12, DCLRE1A, H2AZ1, UBE2T, QRICH1, LSM3, CDV3, ZWILCH, MLST8, NSF, USP36, MPV17L2, RPL41, PNRC1, GDE1, MRPL49, STMN1, VPS26A, GAPDH, TMED10, SFRP1, PHF6, PSMD11, SNRPD3, NUDT4, PGAP6, RPRD2, YTHDF1, MOAP1, APEX1, PPP1CC, RHOC, PSMD2, ZDHHC4, CKS2, TIMM8B, NUP43, POLR3A, FYTTD1, SRD5A3, SNRNP25, EIF2B1, PSME3IP1, TM7SF3, SMYD2, SRCAP, G3BP1, NUSAP1, GTF2A2, ERH, APH1A, ACLY, DCTN5, MRFAP1L1, SMPD4, CPSF3, UBE2A, SPARC, MIEF1, RTN4, CAST, HDGF, HNRNPU, DNAJC11, CAMTA1, FBXO7, SC5D, SLC31A1, CPLX1, SLC7A6, ATP5PF, TAGLN2, RAVER1, PLP2, ANP32B, PRELID1, PSMD7, CIAO2A, HNRNPAB, ATG14, TSPAN6, SPEN, THOC7, PDHB, MMGT1, PFN2, PEMT, DAD1, LARS1, PEF1, CDS2, ARHGDIA, CCNB1IP1, DBNDD1, RNF114, TMEM50A, BRPF3, MRI1, HSPA9, CYB5A, YWHAQ, RAF1, MRPL53, STT3A, PRDX3, OAT, ELAVL1, SCAF1, DELE1, CRK, MDK, MAPKAPK2, RTL8A, ALDH18A1, FTO, ARG2, CHCHD3, RHOG, AMD1, TFRC, MED14, AP5M1, TGFBR3, GLO1, TSPYL2, RHNO1, SSR3, ORC5, CCNG1, DUSP12, PPP2R1B, PGRMC1, PPIL3, TNIP2, LRRC59, GNA13, SV2A, GPI, NEFM, RBM8A, IGF2BP1, TUBA1B, SELENBP1, SLC25A23, XPO7, DPY30, ARHGAP5, PTRHD1, NME4, TIMCC, EIF3L, ILF3, RBM23, SMARCA5, NCAPD2, LRR1, NDFIP1, PDCD6IP, NRARP, NDUFB2, MED1, ARPP19, PSMD14, PYGL, MRM2, ERLIN2, STARD7, GNPNAT1, RPS24, SCAP, ELMOD2, SLC6A8, RPN1, KIRREL1, YWHAE, CALM2, SPATS2L, VTA1, ABCF1, AP2M1, USP1, SOD1, NIPSNAP1, CHPT1, ARL8B, SMG7, NAP1L4, NOL10, CHTOP, SUGP2, IFITM2, VMA12, DDX19A, TMEM216, UBP1, NUCLEOLIN, MSMO1, SLC1A3, SLC25A5, SKI, BFAR, CCT2, PDIA6, CHST3, DAZAP1, ATP5MG, LSM12, DYNLRB1, RHEB, BRI3BP, YPEL5, TMEM123, CYRIB, ERO1A, ATG3, RRP9, SSR1, MAPK6, TARDBP, AURKA, CLCN3, ABHD12, PSMB2, COPS6, NUP188, ANKRD52, CYB5R3, APOO, TGOLN2, NOP58, NT5C3B, MTRR, COL6A1, AFMID, SAMD4B, EXOC5, FGFRL1, MAGED2, MRPL34, RBL1, CD276, MSN, METTL9, EP400, BRK1, NUCKS1, MYL12B, ANP32E, FTH1, TPD52, MCM5, CKMT1A, PIP4K2B, UQCRH, RCC2, MTERF4, WIZ, CGGBP1, SEC11A, RARA, RNF14, PKIG, BCLAF1, SHC1, RPL31, MTHFD2, MFSD12, C4orf46, PTMS, GNPTAB, BLM, NOL11, PCGF6, SEPHS1, UBE2D2, MAPK1, ZFAND5, EMB, MTHFD1, GLA, PRMT6, TUBB, PTP4A1, SUPT16H, MAPRE2, IPO8, PRPF8, EPS15, SUZ12, PIGS, C1QBP, ANXA5, CERS2, GCH1, KDELR1, HELZ, MXI1, ABRACL, PALM2AKAP2, SART3, CBFB, QKI, LEPROTL1, PRDX5, NOVA1, HOMER2, SNAP23, SLC39A7, SRP72, KHDRBS1, SOD2, NUBP1, HNRNPUL1, FAR1, TIMM50, CLPTM1L, GNB1, ALG14, ANKRD27, MMADHC, PKM, ABCB7, PTDSS1, H3-3B, PRKRA, CDC42EP1, DHX40, COA4, FURIN, VRK1, EAPP, CDK2, ISCU, B2M, MPDU1, ATXN7L3B, SLC35E2B, SERINC3, MYH9, GNA11, ALG6, PPP1R10, RIC8A, CARHSP1, GNPDA1, COPS8, TFAM, SLC39A1, TMBIM6, BBS1, NUDT3, SLC38A3, RIMOC1, HSPA4, RTRAF, KLF3, GON7, HNRNPA0, NGRN, HUWE1, ODC1, FOXM1, GATAD2B, TMCO1, WDR83OS, CDC42SE1, PPA2, SDHB, SF3B6, LANCL2, PCBP2, ERGIC3, VMA21, RHBDD2, CD81, GALNT7, ETFA, CNIH4, HSPD1, SRP68, CITED2, CS, ACTL6A, XPO6, WBP11, H2AX, VBP1, NAE1, SEC23IP, LYRM4, SLC35F2, LIN28B, CBX5, UBE2E3, RAB5B, TRAPPC3, PRCP, CLN3, COLGALT1, SNRPD1, JMJD8, PPIB, DBN1, CSE1L, FHL1, PPIL2, SRSF2, MRPL3, DIABLO, TBCA, GOSR2, ETNK2, SMC1A, SLC35B4, GHITM, UBA2, PTTG1IP, USP22, UTP4, SCAMP4, TXLNA, SRPRA, HADH, AUTS2, PEA15, CKMT1B, SERPINH1, XRN2, SELENOF, MORF4L2, ERI3, HSD17B12, KCTD20, POP4, AKIRIN1, NAA60, CASC3, TRAPPC6B, CPSF7, RBM27, DLG1, YWHAB, CAPZA1, MOCS2, SLC36A4, KPNA1, ZNF511, USP14, UFC1, MED29, AKR7A2, BAZ1B, TMEM106C, PLK1, SWAP70, CAND1, HEATR1, MYPOP, PFDN1, PGAM1, CYP51A1, CLSPN, SRPRB, JPT2, NEK4, RPL4, SNX5, MRPL19, SH3GLB1, RRP1B, ATP6V1G1, AMZ2, MAP2K4, ADIPOR2, ANAPC13, PEBP1, NDEL1, GNG12, HNRNPR, TOP2B, MYL6, STRN4, FSCN1, PRRC1, ARV1, ORMDL3, MDC1, TMEM69, RTF1, HNRNPD, ACTN1, ECI1, TGFBR1, PLEKHB2, DNAJB6, ADI1, KPNB1, HIBADH, SLC22A17, TOMM20, STAT2, EIF3E, SDHC, VAT1, RPS15A, NUDT17, XPO5, NDFIP2, CTSC, TLE4, AGO2, LDOC1, DCLRE1B, USP9X, ATF6, DDX3X, ZYX, DDX5, FKBP4, CD151, AKT3, WAC, PSENEN, LAPTM4B, RTN3, SAE1, UBE2D3, PAPOLA, ATRAID, RBBP8, SRSF3, KPNA2, AP1G1, TAF10, ICMT, C19orf12, DIPK1B, FAM107B, SRRM1, ARF3, CPNE3, IMP4, ACO2, EFHD2, BCAP31, RABL6, LBR, CCNT1, TRIM14, ZMIZ1, MCCC2, HAND1, ARHGEF12, CHAMP1, SLAIN1, YWHAZ, STK24, CD59, RPS29, GID4, PTGFRN, PLPBP, G3BP2, EMC4, ACVR1B, PEX11B, HMGA2, EIF4G3, PRAF2, NCSTN, CCDC47, INTS10, DKC1, TPD52L1, PXDN, OTUD5, CCNY, PPP6C, PCNP, DYNC1H1, KYAT3, STK25, MFGE8, EMP3, ABT1, NIPA2, RNF166, ALG12, EWSR1, RPA1, RPL10, POM121, SNAP47, TMSB15A, NDUFAF3, RAB10, NACC1, YWHAG, HNRNPDL, SPINDOC, POMT2, BBS4, YIF1A, CDK2AP1, LARP1, CEP55, PPP6R1, PPIF, MED20, TMEM97, EXOSC6, FOXP4, PEX10, RAN, EPN1, GNB2, BOD1, DHFR, CDC50A, RPL27A, XBP1, TMEM158, PIP4K2A, DNAJC10, GOLGA7, JAGN1, SNX6, NSD2, HNRNPM, ZNF444, RRP15, RAB7A, NUP155, DAP, GLUL, NECAP1, PSMA4, CDC25B, EIF5, RNF187, MAK16, TATDN2, KLHDC3, POLDIP2, AKT2, TECR, SARAF, DPAGT1, UBE2J1, TRAM1, TNKS, RPL22, ATP6V0C, PFAS, HMGN1, COMMD7, HNRNPA3, RAB21, TRRAP, ZDHHC5, TBCB, JTB, BLTP2, CKAP2, SSBP3, HNRNPK, MARCHF6, NHERF1, POLDIP3, PDAP1, ATP1A1, CHCHD7, ARID1A, RBM3, CBX1, NOLC1, TUBB4B, UBAP2, PSME3, NUBP2, ELOVL1, TAF1D, ELOA, METAP1, UXT, TCEAL1, HSP90AA1, FAM229B, OTUD4, RBMX, PPP2R5C, STMP1, SUMO2, NSMF, COTL1, AKT1S1, TUG1, METAP2, SUPT7L, USB1, EIF3J, ASPNAT, CHP1, MRPS21, LAPTM4A, MBOAT7, GTF2F1, EZR, FAT1, SRP9, NAA20, ASCC1, PRMT2IP, MRPS33, SREBF2, NUP153, TXNRD1, DDAH1, WASF1, TPP2, SLC1A5, MAD2L1, RAB8A, TUBG1, CDKN2AIP, RPA2, PRPF19, ANXA2, MRPS10, SEPTIN2, NKIRAS2, RALA, RAB1B, EEF1A2, HSP90B1, CUL1, PPM1G, SPCS3, ATG9A, CCND3, TYMS, CCNI, MLXIP, NIPSNAP2, LETM1, KAT7, DIAPH1, NFE2L2, ECHDC1, HGS, FLOT1, TAF4B, XXYLT1, VPS35, SF3B4, C1orf174, HADHB, APPL1, IST1, CNOT11, MTCH2, PARP16, FCF1, SRSF9, HIRA, BRD7, PJA2, SCFD1, RPL15, PPIL1, DMKN, CALR, ARHGAP1, MRPL18, TYW3, HNRNPL, BIRC5, DNAJC8, PRDX1, GOT2, RNF130, COPS7A, ZW10, THAP5, DCTN1, LRRC8A, CLPB, PAAF1, TMEM109, LMNB1, MAT2A, PSMF1, RNF138, DNAJC5, PKP4, RNH1, FUNDC1, TMEM70, LAMC1, SCD, ATN1, BPNT2, GANAB, SCRN1, SYAP1, SLC71A2, DSG2, VAPA, GINS3, CISD2, VDAC3, EDC3, DFFA, CAPNS1, SLC44A2, LAMTOR5, HEXB, R3HDM1, SS18, FARSB, NUP50, TCF20, RBBP7, RAD23B, CYCS, CENPW, SMIM30, RNF169, TMED2, UCHL3, UCP2, GLG1, COA1, HECTD3, ACOT7, ANKLE2, SELENON, ARL1, BANF1, MRPL48, GNAI3, RAB13, PPP2CA, CRMP1, AP3M1, HMGA1, ZCCHC14, WARS1, TAF9B, HAX1, BLMH, SMARCC1, NCAPG2, SUB1, TMA7, RPS14, SSBP1, UBE2I, PITRM1, UBE2R2, UBAP2L, ASAH1, CALCOCO2, RAD51AP1, EIF3M, GLYR1, CFL2, RACGAP1, SNAPIN, SRPK1, MMS22L, CDK16, GOLM1, SERP1, FYN, DDOST, CORO1C, LTAP1, SHMT2, SRSF12, CBLL1, SLC36A1, RRAGA, ATP6V1C1, NPRL3, PRPF4, PDPN, ZFAND6, PNO1, TNPO3, CANT1, GSPT1, CELF2, IDH3G, SNU13, EIF4B, ASF1B, ETF1, SKP1, SIGMAR1, PALLD, GGT7, AAR2, PRKAG1, HSP90AB1, DNAJC9, RPL7L1, VAMP2, TUBA1A, POLD2, IDH3A, EMC7, GDI1, RAB11A, FAHD1, DNAJA1, AUP1, KCMF1, TMEM184B, HLA-A, SELENOK, SRSF1, NONO, COPS4, CNN3, SLC29A1, APOBEC3C, RAB11FIP1, TSLIG3A, SMG5, TMEM94, VPS45, CLTC, DHCR7, UNK, SEPTIN8, RPS17, HDDC2, SLC35A4, SLC25A46, LMNB2, DVL3, TMEM33, SESN2, NUP210, ERP44, GINS4, NSMCE4A, ZDHHC2, MPC2, RAC1, MCL1, OGFOD1, SNRPG, CD164, GABARAP, EIF4E2, GSK3A, EIF2AK1, TICRR, HYOU1, HSPA8, CRTC2, FUNDC2, TCTN3, SLC7A5, COX6A1, CAPRIN1, AP2B1, VKORC1, KNOP1, CSNK1A1, SMARCD2, SLC7A8, FADS1, MESD, AMFR, PNN, FOXK2, DPF2, GTF3A, TRIM44, PGAM5, MGAT4B, TPI1, GNPAT, KIAA1191, TMEM237, BTF3L4, MCM4, ESD, TMEM38B, PGM3, FKBP1B, EIF4G2, RPS21, CHMP4B, MFN2, ALKBH5, TMED4, TOX4, TMEM205, PSMA2, YME1L1, RNF115, PRR3, RPL30, PGD, FAM168B, TTC19, BCKDK, PSMA3, ACP1, SF1, HK1, TPP1, TPGS2, PRPS2, PRPS1, NUB1, VCL, FASN, XPO1, SRA1, UBA6, GNAI2, SNRNP200, MOSPD1, PA2G4, MARCKSL1, TXNL4B, ORC3, ANXA7, HDAC2, PAIP2, DCTN4, FSTL1, PPP2R2A, IFT52, ATP6V0E2, WNK1, PDLIM3, EIF4H, PFN1, SIKE1, ERGIC1, PERP, CSTB, GATAD2A, SMIM7, FOXK1, PRDX6, CALM1, ITM2C, TXNL4A, ARL6IP1, CHCHD4, NRAS, DRAM2, HNRNPC, RNPS1, ORMDL1, MAN2A2, ASRGL1, MLLT1, PAFAH1B2, ERG28, PTPN11, DHX15, TCEAL4, BAK1, TMX1, WDR82, SLC16A1, DEGS1, PNMA1, SNX12, TIAL1, ILRUN, HACD2, CUL3, POLR3D, ACSL1, ANKRD13A, NOTCH2, MTX2, INTS14, ATP6V0A1, PRRC2C, PSMA7, SNRPB2, MXRA7, RAB4A, PRR13, PSME4, SLC25A11, SNCA, TMEM248, TRAF6, ADD1, POLR2A, FBXO21, RHOA, ZDHHC20, EME1, OBI1, MRPL21, RAB31, RPS11, LLGL1, NPM1, RLIM, GRPEL1, SLC39A14, RPL39, SLC23A2, PSMB5, CIAO2B, PIAS1, H2AZ2, HDLBP, PARN, FAM32A, GPR180, ENAH, RNF220, CYB5R4, RRM2, GATC, SF3B2, SIVA1, LSS, NSA2, SEC22C, COL4A1, SPG21, MAPKAPK3, CRYZ, KDM4A, EXOSC8, VIM, PHKG2, NELFCD, LRPPRC, CLDND1, FUCA2, PLAGL1, PARK7, YY1AP1, MBD6, CASP2, DNAH14, TXN2, POLR2D, ZMPSTE24, STAG2, SRM, MRPL30, VAPB, RPS4X, CDCA8, CFL1, STX2, MAPKAP1, WARS2, SHMT1, OARD1, SPTSSA, NABP2, TRIP13, SELENOT, ARF4, BEX4, GNL3L, NETO2, MRPL42, GRINA, EMC10, PCGF2, LHFPL3, S100A10, CALM3, POLE3, BABAM1, ANAPC11, SRSF6, MTNAP1, SFT2D1, TXN, SORD, IPO9, HCFC1, CERS6, TMEM214, SDHAF2, C5orf15, HLA-B, ACAA2, LARP6, PAK2, REPIN1, CHMP7, PRR14, STIL, THAP12, S1PR2, FGD1, IARS1, DIDO1, BAX, TMEM14B, SLC41A3, SERBP1, BUB3, ARLN, RRP36, PRPF38A, CLP1, PLS3, OAZ2, MRPL9, PLEKHB1, PPP1CB, PCCB, WDR1, XPOT, EFHD1, SH3BGRL3, COX7A2, DGUOK, NDUFB5, ALG3, KANK2, MTCH1, TBC1D4, PCLAF, NAP1L1, MCFD2, NUP205, VAMP3, EEF2, NEU1, TCP1, RPL23A, CBR1, TFDP1, SLC7A1, ACACA, GSTA4, ALDOC, FUBP3, IL13RA1, KCTD12, ASIC1, CNN2, FUT8, SUMF2, CDC37, PTMA, PPP1R11, EEF1A1, PNMA8A, CRTC3, ZWINT, ANO6, PRKAR2A, CSTF2, CNNM3, PIGT, MAP1A, POGLUT2, AARS1, BZW1, CDC123, EIF4G1, CANX, ATP6V1D, GPX3, PDK3, ARL2BP, MPP2, MACROH2A1, ARIH1, GPR107, TM9SF3, DHX57, MPZL1, CAPZB, MARVELD1, CBX3, SLC39A9, PGM1, VHL, SEPTIN11, RNF185, NAA50, NDC1, CIAPIN1, RBM22, EFTUD2, PIM1, FAM120A, OST4, GSR, SZRD1, MANBAL, PABPC1, ATP5F1B, TMEM9, EXOC7, CHRAC1, ZNF227, MOB1A, NDUFA6, TENT4A, RCOR1, DCTD, DDHD2, TSEN15, QTRT2, LASP1, PUDP, KXD1, NT5C2, INA, KARS1, CAP1, SDHA, PIP5K1A, FOXRED2, CTBP1, YWHAH, ZMAT2, JPT1, GM2A, ADH5, PTP4A2, HDGFL3, SET, TSPYL1, PIGH, NFE2L1, KHSRP, SRP14, SEPTIN9, DESI2, WDR43, AMOT, MAGT1, GLRX5, CNOT9, CCDC3, SEC61A1, HNRNPH3, TRA2B, ARHGEF39, PLBD2, SON, MBNL1, TLN1, DCUN1D5, ARRB2, CDKN2A, BASP1, ZNF207, CENPN, ATP5F1A, LCLAT1, DPYSL5, SYNCRIP, EARS2, RAD23A, RDX, DDB1, ID4, YOD1, TMEM128, HM13, ANAPC16, SLC25A6, PXN, HDAC3, ZC3H13, AGK, TMPO, XTBD1, HACD3, AGPAT1, PRC1, DHX9, ERGIC2, PACSIN2, PBX2, COPB2, CDKN1B, RAB6A, ILF2, TIMP2, MAPRE1, PHF12, RNASEH2C, PCGF3, TM9SF2, GRSF1, TNPO1, IDE, PSEN1, CSRP2, TOMM22, CRCP, NAA38, EGLN1, BRD2, RPAP3, HSPA5, RETREG3, AGBL5, MLF2, DPM2, SDCBP, MANEAL, VMA22, TMEM245, EIF4E, TOMM5, RNASEH1, LMBR1, P4HB, PTPRS, ATP5MJ, DLST, NUP98, EIF1AX
